Paper: PMC9860831
Source: Rummagene, which extracts columns of genes from supplementary tables. Genes are given as human symbols even where the study used another organism, and not in the table's order.

Column: pharmaceutics-15-00250.nxml--Formulation_Code
Caption: so the diameter and height values are not compatible here but are recorded in **Table 7**  Characterisation of ODMT formulation in DoEF1F2F3F5F7F9
Genes (5): F5, F9, F2, F7, F3
